Paper: PMC6075738 (part 14 of 18)
Gene lists read by software from the paper's tables and supplementary files (Rummagene). Names were converted to human gene symbols, whatever the organism studied; row order is not kept.

Column: NIHMS977848-supplement-6.xlsx-YolkSac_to_OtherNoMixed-Unnamed_493
Caption: we defined a ranked series of miRNAs that distinguish seminoma, EC, and other NSGCTs (**Table S5**)
Genes (925): AARD ABCA3 ABCA9 ABCB1 ABCB5 ABCD2 ACAP1 ACE ACER2 ACKR1 ACOT12 ACOXL ACSL4 ACSL6 ACTG2 ADAM23 ADAMTS17 ADAMTSL3 ADCY1 ADD2 ADRA2C ADTRP AFAP1L1 AGAP2 AK5 AKAP12 ALKAL2 ALOX12 ALPG ALPL ALPP AMPD1 ANAPC4 ANKRD2 ANKRD22 ANKRD24 ANKRD29 ANKRD34B ANKRD35 ANKRD37 ANKRD55 AOC2 AOC3 AP3M2 APOL3 APOL6 AQP6 AQR ARAP2 ARFGEF1 ARHGAP15 ARHGAP9 ARHGEF10 ARID5A ARID5B ARRDC2 ASB2 ASIC3 ASPA ASPHD2 ATG5 ATOSB ATP1A3 ATP2A3 ATP4A ATP6V0A4 ATP6V1B1 ATP8A1 ATP8B3 B4GALNT1 BAG2 BAG3 BAHD1 BATF3 BEND3 BEND4 BEND6 BFSP2 BIN2 BLK BLOC1S3 BNC1 BNC2 BST1 BTBD18 BTLA BUD23 C10orf67 C15orf61 C16orf54 C17orf67 C2 C5orf58 C9orf43 CA13 CABP7 CABYR CACNA1B CACNB3 CALHM6 CAMK4 CAMP CATSPERG CATSPERT CBFA2T2 CC2D2B CCDC110 CCDC112 CCDC117 CCDC144A CCDC171 CCDC62 CCDC69 CCL19 CCL21 CCL24 CCL5 CCPG1 CCR2 CCR5 CD19 CD2 CD226 CD247 CD27 CD300LF CD37 CD38 CD3D CD3E CD40LG CD47 CD48 CD5 CD52 CD53 CD6 CD69 CD72 CD79A CD83 CD8A CD96 CDC42EP4 CDC42SE2 CDK2AP1 CDX1 CELA1 CEP152 CEP85L CFAP251 CFAP58 CFAP96 CHI3L2 CHODL CHRNA3 CHRNA5 CHRNB4 CHST2 CKMT1A CKMT1B CLEC12A CLEC9A CNGA1 CNR2 CNTNAP3 COL17A1 COL6A6 CORO1A COX6B2 COX8C CPEB1 CPEB3 CPNE9 CPXM2 CR2 CRHR1 CRTAM CSMD1 CST7 CTLA4 CTSW CXCL9 CXCR3 CXCR5 CXCR6 CYP2F1 CYP2S1 CYP4F22 CYTIP DAPP1 DAZL DCAF12L1 DCAF4L1 DCAF4L2 DCANP1 DDIT4L DDX3Y DDX4 DDX43 DENND2D DENND3 DENND4A DGKD DGKH DKKL1 DLK2 DMRT1 DNAH10 DNAH8 DNAJA4 DNAJC25 DNAJC5B DNASE1L3 DND1 DOC2A DOCK11 DOK3 DPEP2 DPF1 DPPA5 DTHD1 EEIG2 EFEMP1 EGR2 EID3 ELAVL2 ELL ELOVL3 ELOVL4 EMB EML6 EPHA10 ERICH5 ESR2 ESX1 ETV7 EVI2B EXD1 FAIM2 FAM124B FAM162B FAM222B FAM43B FAM53A FASLG FBLN5 FBXL16 FBXO15 FBXO32 FBXO36 FBXO43 FCER2 FCHO1 FCMR FCRL1 FCRL2 FCRL3 FCRL6 FCRLA FDFT1 FGD3 FGD4 FGL2 FILIP1 FKBP11 FKBP6 FMN1 FMO2 FMO3 FOXE3 FOXR1 FRAT1 FRMD5 FRMD6 FRMPD1 FTHL17 FUCA1 FYB1 GAB3 GABRQ GALNT6 GARIN1A GARIN1B GBA3 GBP2 GBP5 GCA GCAT GCOM1 GDPD4 GFI1 GFOD1 GIMAP2 GIMAP7 GIP GJA10 GJA3 GK GKAP1 GMPR GNA14 GNAL GNAO1 GPAT4 GPNMB GPR12 GPR153 GPR171 GPR174 GPR18 GPR45 GPR68 GPR82 GRIN3A GRM2 GTSF1 GTSF1L GYS2 GZMA GZMB GZMH GZMK GZMM H1-2 H2AC16 H2AC6 H2BC11 H2BC12 H2BC18 H3C4 H4C8 HCAR2 HCAR3 HCN2 HCN4 HCST HDAC9 HDGFL1 HECA HENMT1 HERC5 HES2 HLA-DOB HLA-F HLA-G HLF HOMER2 HORMAD1 HRK HS3ST4 HSF5 HTR6 HUS1 HYKK ICOS IFI16 IFI27 IFIH1 IFNG IFT172 IKZF1 IKZF3 IL10RA IL12B IL12RB1 IL16 IL18RAP IL19 IL21R IL2RB IL33 IL6R INA INSIG1 INTS8 IPCEF1 IQCF1 IQUB IRF4 IRX4 IRX6 ITGA2B ITGAD ITGAL ITGAX ITGB7 ITK JAG2 JCHAIN KANK3 KASH5 KCNA2 KCNA3 KCNJ12 KCNK13 KCNK6 KCNS1 KDM7A KHDC1L KHDC3L KIAA0513 KIF17 KIF25 KIF5A KIR2DL4 KLF4 KLF9 KLHDC7B KLHL10 KLHL18 KLHL35 KLK13 KLK2 KLK5 KLK8 KLRB1 KLRG2 KLRK1 KMT2C KRT36 KSR2 L3MBTL2 LACTB LANCL2 LARP1B LAX1 LDHC LDLRAP1 LHX6 LILRB1 LIM2 LMBR1L LMO2 LOC728743 LPIN1 LPO LSP1 LTA LURAP1 LUZP4 LY75 LY9 LYSMD2 LYST LZTS1 M1AP MAG MAGEB1 MAGEB2 MAGEC3 MAN1C1 MAP1A MAP3K5 MAP4K1 MAPK11 MAST2 MBOAT1 MBP MCMDC2 MCOLN2 MEI1 MEIOB MFSD2A MGAM MGAT5B MICB MINDY2 MKRN1 MLNR MLXIP MMP24 MMP25 MNMIP1 MOB1B MPEG1 MPO MPP3 MROH8 MS4A1 MSC MTCL1 MTFR1 MTMR3 MTMR9 MTUS2 MUC21 MVP MX1 MYB MYBL1 MYH15 MYO16 MYO1G MYO5A NAA11 NABP1 NACAD NALCN NANOG NANOS3 NBAS NCAN NCKAP1L NCR3 NDUFAB1 NEFH NEIL2 NEK5 NETO2 NEURL1 NFE2 NFKB2 NGEF NIBAN3 NKG7 NKX6-3 NLRC3 NLRC5 NLRP14 NLRP6 NLRP9 NPAS1 NPBWR1 NPTX2 NR4A3 NRG3 NRIP3 NRXN2 NSG1 NSMAF NTRK3 NUDT11 NUTM1 NUTM2F OAS1 OAZ3 OOEP OPRK1 OR2B6 OR7E24 OSBPL3 OSMR OTOA OTUD4 OTUD6A OTUD7A OXT P2RX2 P2RX5 P2RY10 PADI2 PAGE2B PALM3 PARP12 PARP15 PARP8 PATL2 PAX4 PAX5 PBX4 PCED1B PCLO PCSK1N PCYOX1L PDCD1 PDCL2 PDE4A PDP1 PDPN PGR PHF7 PHLDA3 PHTF2 PIAS3 PIK3CD PIK3CG PIK3IP1 PIM2 PIP4K2A PIWIL1 PIWIL2 PIWIL4 PKD1L2 PLA2G2D PLA2G4F PLA2G5 PLAC8 PLBD1 PLCD4 PLD4 PLD6 PLEKHA2 PLEKHG4 PLK5 PLP1 PLPPR2 PNKD PNLDC1 PNMT POLR3G POPDC3 POU2F2 POU5F1 POU5F1B POU6F1 PPARD PPARGC1B PPM1E PPP1R14C PPP1R16B PPP1R3B PPP2R5B PPP3CC PPP4R4 PRAME PRDM13 PRELP PRF1 PRKACG PRKCB PRKCG PRR19 PRR23A PRSS12 PRSS21 PRSS41 PRSS53 PRUNE2 PSORS1C1 PSORS1C2 PTCRA PTPN12 PTPN22 PTPN3 PTPN7 PTPRC PTPRCAP PXDNL PYCARD PYGB PYHIN1 PYY RAB20 RAB29 RAB36 RAB3GAP1 RAB6B RAB6C RABAC1 RAD51AP2 RAPH1 RASAL3 RASD1 RASGEF1A RASGRP2 RASGRP4 RASL10A RASSF5 RB1CC1 RBBP9 RBM46 RBMXL2 RBPJ RBPMS REC114 REDIC1 REM1 RET RFPL1 RGS10 RGS20 RHEBL1 RHEX RIMS4 RMND1 RNASE10 RNASET2 RNF113B RNF17 RNF39 RORC RP1 RPGRIP1 RPL10L RPL3L RPP25 RPRM RPS6KA5 RRAD RRP12 RSPH10B2 RTBDN RTP3 RUBCN RUNDC3B RUNX3 RYR1 RYR2 S1PR4 SACS SAMHD1 SASH3 SCIMP SCML4 SCN3A SCPEP1 SDR16C5 SEC63 SELL SELP SEMA4A SFR1 SGK3 SH2B2 SH2D1A SH2D5 SH3BP1 SH3GL2 SHD SHE SHFL SIAH1 SIAH3 SIDT1 SIGLEC8 SIRPB1 SIRPG SIT1 SIX4 SKAP2 SLAMF1 SLAMF6 SLAMF7 SLC12A3 SLC12A6 SLC16A10 SLC17A7 SLC23A2 SLC24A4 SLC25A12 SLC25A16 SLC25A35 SLC26A3 SLC28A3 SLC35G3 SLC43A1 SLC4A11 SLC4A8 SLC5A7 SLC66A3 SLC6A11 SLC7A4 SLCO4C1 SLFN12L SMARCA2 SMIM29 SNAPC1 SNCB SNORC SNPH SNX16 SNX20 SNX31 SOCS4 SOWAHD SOX15 SOX30 SPATA22 SPATA31D1 SPATA31E1 SPDYC SPEN SPESP1 SPIC SPINK2 SPMIP9 SPN SPOCK2 SPTBN4 SPZ1 SRGAP1 SRM SSX2 ST6GALNAC1 ST8SIA5 ST8SIA6 STAC2 STAC3 STARD8 STEAP4 STOM STX11 SUGCT SULT4A1 SUN3 SUSD2 SWSAP1 SYBU SYCP2L SYCP3 SYN2 SYN3 SYNGR3 SYT14 SYT2 SYT3 SYTL3 SYTL4 TAF4B TAP2 TARP TBC1D10C TBC1D14 TBPL2 TBX21 TC2N TCAP TCERG1L TCL1A TCL1B TCP11 TDRD1 TDRD10 TDRD12 TDRD6 TDRKH TENM1 TENT5B TENT5C TERB1 TESPA1 TEX11 TEX14 TEX2 TFAP2C TFCP2L1 TFDP3 THEMIS TIGIT TINCR TLL2 TMC1 TMC8 TMCC2 TMEM131L TMEM145 TMX4 TNFRSF25 TNK2 TNNI3K TOX TOX2 TPTE2 TRAF3IP3 TRAM2 TRANK1 TRAT1 TRIM22 TRIM58 TRIM6 TRPC5 TRPM6 TSACC TSBP1 TSHR TSKS TSPY2 TSPYL6 TTC24 TUBA3D UACA UBASH3A UBR1 UBXN8 UNC45B USP6 UTF1 UTS2B VAV1 VCPIP1 VCY VENTX WAS WDR47 WDR62 WDR87 WIPF3 WRN XKR9 ZAN ZBP1 ZBTB18 ZBTB21 ZBTB32 ZCCHC2 ZCWPW1 ZFP3 ZHX3 ZNF10 ZNF208 ZNF273 ZNF296 ZNF335 ZNF438 ZNF451 ZNF483 ZNF486 ZNF490 ZNF492 ZNF534 ZNF560 ZNF566 ZNF571 ZNF575 ZNF578 ZNF654 ZNF676 ZNF705A ZNF716 ZNF766 ZNF770 ZNF831 ZNF875 ZNF99

Column: NIHMS977848-supplement-6.xlsx-YolkSac_to_OtherNoMixed-Unnamed_597
Caption: we defined a ranked series of miRNAs that distinguish seminoma, EC, and other NSGCTs (**Table S5**)
Genes (925): AARD ABCA3 ABCA9 ABCB1 ABCB5 ABCD2 ACAP1 ACE ACER2 ACKR1 ACOT12 ACOXL ACSL4 ACSL6 ACTG2 ADAM23 ADAMTS17 ADAMTSL3 ADCY1 ADD2 ADRA2C ADTRP AFAP1L1 AGAP2 AK5 AKAP12 ALKAL2 ALOX12 ALPG ALPL ALPP AMPD1 ANAPC4 ANKRD2 ANKRD22 ANKRD24 ANKRD29 ANKRD34B ANKRD35 ANKRD37 ANKRD55 AOC2 AOC3 AP3M2 APOL3 APOL6 AQP6 AQR ARAP2 ARFGEF1 ARHGAP15 ARHGAP9 ARHGEF10 ARID5A ARID5B ARRDC2 ASB2 ASIC3 ASPA ASPHD2 ATG5 ATOSB ATP1A3 ATP2A3 ATP4A ATP6V0A4 ATP6V1B1 ATP8A1 ATP8B3 B4GALNT1 BAG2 BAG3 BAHD1 BATF3 BEND3 BEND4 BEND6 BFSP2 BIN2 BLK BLOC1S3 BNC1 BNC2 BST1 BTBD18 BTLA BUD23 C10orf67 C15orf61 C16orf54 C17orf67 C5orf58 C6 C9orf43 CA13 CABP7 CABYR CACNA1B CACNB3 CALHM6 CAMK4 CAMP CATSPERG CATSPERT CBFA2T2 CC2D2B CCDC110 CCDC112 CCDC117 CCDC144A CCDC171 CCDC62 CCDC69 CCL19 CCL21 CCL24 CCL5 CCPG1 CCR2 CCR5 CD19 CD2 CD226 CD247 CD27 CD300LF CD37 CD38 CD3D CD3E CD40LG CD47 CD48 CD5 CD52 CD53 CD6 CD69 CD72 CD79A CD83 CD8A CD96 CDC42EP4 CDC42SE2 CDK2AP1 CDX1 CELA1 CEP152 CEP85L CFAP251 CFAP58 CFAP96 CHI3L2 CHODL CHRNA3 CHRNA5 CHRNB4 CHST2 CKMT1A CKMT1B CLEC12A CLEC9A CNGA1 CNR2 CNTNAP3 COL17A1 COL6A6 CORO1A COX6B2 COX8C CPEB1 CPEB3 CPNE9 CPXM2 CR2 CRHR1 CRTAM CSMD1 CST7 CTLA4 CTSW CXCL9 CXCR3 CXCR5 CXCR6 CYP2F1 CYP2S1 CYP4F22 CYTIP DAPP1 DAZL DCAF12L1 DCAF4L1 DCAF4L2 DCANP1 DDIT4L DDX3Y DDX4 DDX43 DENND2D DENND3 DENND4A DGKD DGKH DKKL1 DLK2 DMRT1 DNAH10 DNAH8 DNAJA4 DNAJC25 DNAJC5B DNASE1L3 DND1 DOC2A DOCK11 DOK3 DPEP2 DPF1 DPPA5 DTHD1 EEIG2 EFEMP1 EGR2 EID3 ELAVL2 ELL ELOVL3 ELOVL4 EMB EML6 EPHA10 ERICH5 ESR2 ESX1 ETV7 EVI2B EXD1 FAIM2 FAM124B FAM162B FAM222B FAM43B FAM53A FASLG FBLN5 FBXL16 FBXO15 FBXO32 FBXO36 FBXO43 FCER2 FCHO1 FCMR FCRL1 FCRL2 FCRL3 FCRL6 FCRLA FDFT1 FGD3 FGD4 FGL2 FILIP1 FKBP11 FKBP6 FMN1 FMO2 FMO3 FOXE3 FOXR1 FRAT1 FRMD5 FRMD6 FRMPD1 FTHL17 FUCA1 FYB1 GAB3 GABRQ GALNT6 GARIN1A GARIN1B GBA3 GBP2 GBP5 GCA GCAT GCOM1 GDPD4 GFI1 GFOD1 GIMAP2 GIMAP7 GIP GJA10 GJA3 GK GKAP1 GMPR GNA14 GNAL GNAO1 GPAT4 GPNMB GPR12 GPR153 GPR171 GPR174 GPR18 GPR45 GPR68 GPR82 GRIN3A GRM2 GTSF1 GTSF1L GYS2 GZMA GZMB GZMH GZMK GZMM H1-2 H2AC16 H2AC6 H2BC11 H2BC12 H2BC18 H3C4 H4C8 HCAR2 HCAR3 HCN2 HCN4 HCST HDAC9 HDGFL1 HECA HENMT1 HERC5 HES2 HLA-DOB HLA-F HLA-G HLF HOMER2 HORMAD1 HRK HS3ST4 HSF5 HTR6 HUS1 HYKK ICOS IFI16 IFI27 IFIH1 IFNG IFT172 IKZF1 IKZF3 IL10RA IL12B IL12RB1 IL16 IL18RAP IL19 IL21R IL2RB IL33 IL6R INA INSIG1 INTS8 IPCEF1 IQCF1 IQUB IRF4 IRX4 IRX6 ITGA2B ITGAD ITGAL ITGAX ITGB7 ITK JAG2 JCHAIN KANK3 KASH5 KCNA2 KCNA3 KCNJ12 KCNK13 KCNK6 KCNS1 KDM7A KHDC1L KHDC3L KIAA0513 KIF17 KIF25 KIF5A KIR2DL4 KLF4 KLF9 KLHDC7B KLHL10 KLHL18 KLHL35 KLK13 KLK2 KLK5 KLK8 KLRB1 KLRG2 KLRK1 KMT2C KRT36 KSR2 L3MBTL2 LACTB LANCL2 LARP1B LAX1 LDHC LDLRAP1 LHX6 LILRB1 LIM2 LMBR1L LMO2 LOC728743 LPIN1 LPO LSP1 LTA LURAP1 LUZP4 LY75 LY9 LYSMD2 LYST LZTS1 M1AP MAG MAGEB1 MAGEB2 MAGEC3 MAN1C1 MAP1A MAP3K5 MAP4K1 MAPK11 MAST2 MBOAT1 MBP MCMDC2 MCOLN2 MEI1 MEIOB MFSD2A MGAM MGAT5B MICB MINDY2 MKRN1 MLNR MLXIP MMP24 MMP25 MNMIP1 MOB1B MPEG1 MPO MPP3 MROH8 MS4A1 MSC MTCL1 MTFR1 MTMR3 MTMR9 MTUS2 MUC21 MVP MX1 MYB MYBL1 MYH15 MYO16 MYO1G MYO5A NAA11 NABP1 NACAD NALCN NANOG NANOS3 NBAS NCAN NCKAP1L NCR3 NDUFAB1 NEFH NEIL2 NEK5 NETO2 NEURL1 NFE2 NFKB2 NGEF NIBAN3 NKG7 NKX6-3 NLRC3 NLRC5 NLRP14 NLRP6 NLRP9 NPAS1 NPBWR1 NPTX2 NR4A3 NRG3 NRIP3 NRXN2 NSG1 NSMAF NTRK3 NUDT11 NUTM1 NUTM2F OAS1 OAZ3 OOEP OPRK1 OR2B6 OR7E24 OSBPL3 OSMR OTOA OTUD4 OTUD6A OTUD7A OXT P2RX2 P2RX5 P2RY10 PADI2 PAGE2B PALM3 PARP12 PARP15 PARP8 PATL2 PAX4 PAX5 PBX4 PCED1B PCLO PCSK1N PCYOX1L PDCD1 PDCL2 PDE4A PDP1 PDPN PGR PHF7 PHLDA3 PHTF2 PIAS3 PIK3CD PIK3CG PIK3IP1 PIM2 PIP4K2A PIWIL1 PIWIL2 PIWIL4 PKD1L2 PLA2G2D PLA2G4F PLA2G5 PLAC8 PLBD1 PLCD4 PLD4 PLD6 PLEKHA2 PLEKHG4 PLK5 PLP1 PLPPR2 PNKD PNLDC1 PNMT POLR3G POPDC3 POU2F2 POU5F1 POU5F1B POU6F1 PPARD PPARGC1B PPM1E PPP1R14C PPP1R16B PPP1R3B PPP2R5B PPP3CC PPP4R4 PRAME PRDM13 PRELP PRF1 PRKACG PRKCB PRKCG PRR19 PRR23A PRSS12 PRSS21 PRSS41 PRSS53 PRUNE2 PSORS1C1 PSORS1C2 PTCRA PTPN12 PTPN22 PTPN3 PTPN7 PTPRC PTPRCAP PXDNL PYCARD PYGB PYHIN1 PYY RAB20 RAB29 RAB36 RAB3GAP1 RAB6B RAB6C RABAC1 RAD51AP2 RAPH1 RASAL3 RASD1 RASGEF1A RASGRP2 RASGRP4 RASL10A RASSF5 RB1CC1 RBBP9 RBM46 RBMXL2 RBPJ RBPMS REC114 REDIC1 REM1 RET RFPL1 RGS10 RGS20 RHEBL1 RHEX RIMS4 RMND1 RNASE10 RNASET2 RNF113B RNF17 RNF39 RORC RP1 RPGRIP1 RPL10L RPL3L RPP25 RPRM RPS6KA5 RRAD RRP12 RSPH10B2 RTBDN RTP3 RUBCN RUNDC3B RUNX3 RYR1 RYR2 S1PR4 SACS SAMHD1 SASH3 SCIMP SCML4 SCN3A SCPEP1 SDR16C5 SEC63 SELL SELP SEMA4A SFR1 SGK3 SH2B2 SH2D1A SH2D5 SH3BP1 SH3GL2 SHD SHE SHFL SIAH1 SIAH3 SIDT1 SIGLEC8 SIRPB1 SIRPG SIT1 SIX4 SKAP2 SLAMF1 SLAMF6 SLAMF7 SLC12A3 SLC12A6 SLC16A10 SLC17A7 SLC23A2 SLC24A4 SLC25A12 SLC25A16 SLC25A35 SLC26A3 SLC28A3 SLC35G3 SLC43A1 SLC4A11 SLC4A8 SLC5A7 SLC66A3 SLC6A11 SLC7A4 SLCO4C1 SLFN12L SMARCA2 SMIM29 SNAPC1 SNCB SNORC SNPH SNX16 SNX20 SNX31 SOCS4 SOWAHD SOX15 SOX30 SPATA22 SPATA31D1 SPATA31E1 SPDYC SPEN SPESP1 SPIC SPINK2 SPMIP9 SPN SPOCK2 SPTBN4 SPZ1 SRGAP1 SRM SSX2 ST6GALNAC1 ST8SIA5 ST8SIA6 STAC2 STAC3 STARD8 STEAP4 STOM STX11 SUGCT SULT4A1 SUN3 SUSD2 SWSAP1 SYBU SYCP2L SYCP3 SYN2 SYN3 SYNGR3 SYT14 SYT2 SYT3 SYTL3 SYTL4 TAF4B TAP2 TARP TBC1D10C TBC1D14 TBPL2 TBX21 TC2N TCAP TCERG1L TCL1A TCL1B TCP11 TDRD1 TDRD10 TDRD12 TDRD6 TDRKH TENM1 TENT5B TENT5C TERB1 TESPA1 TEX11 TEX14 TEX2 TFAP2C TFCP2L1 TFDP3 THEMIS TIGIT TINCR TLL2 TMC1 TMC8 TMCC2 TMEM131L TMEM145 TMX4 TNFRSF25 TNK2 TNNI3K TOX TOX2 TPTE2 TRAF3IP3 TRAM2 TRANK1 TRAT1 TRIM22 TRIM58 TRIM6 TRPC5 TRPM6 TSACC TSBP1 TSHR TSKS TSPY2 TSPYL6 TTC24 TUBA3D UACA UBASH3A UBR1 UBXN8 UNC45B USP6 UTF1 UTS2B VAV1 VCPIP1 VCY VENTX WAS WDR47 WDR62 WDR87 WIPF3 WRN XKR9 ZAN ZBP1 ZBTB18 ZBTB21 ZBTB32 ZCCHC2 ZCWPW1 ZFP3 ZHX3 ZNF10 ZNF208 ZNF273 ZNF296 ZNF335 ZNF438 ZNF451 ZNF483 ZNF486 ZNF490 ZNF492 ZNF534 ZNF560 ZNF566 ZNF571 ZNF575 ZNF578 ZNF654 ZNF676 ZNF705A ZNF716 ZNF766 ZNF770 ZNF831 ZNF875 ZNF99

Column: NIHMS977848-supplement-6.xlsx-YolkSac_to_OtherNoMixed-Unnamed_701
Caption: we defined a ranked series of miRNAs that distinguish seminoma, EC, and other NSGCTs (**Table S5**)
Genes (925): AARD ABCA3 ABCA9 ABCB1 ABCB5 ABCD2 ACAP1 ACE ACER2 ACKR1 ACOT12 ACOXL ACSL4 ACSL6 ACTG2 ADAM23 ADAMTS17 ADAMTSL3 ADCY1 ADD2 ADRA2C ADTRP AFAP1L1 AGAP2 AK5 AKAP12 ALKAL2 ALOX12 ALPG ALPL ALPP AMPD1 ANAPC4 ANKRD2 ANKRD22 ANKRD24 ANKRD29 ANKRD34B ANKRD35 ANKRD37 ANKRD55 AOC2 AOC3 AP3M2 APOL3 APOL6 AQP6 AQR ARAP2 ARFGEF1 ARHGAP15 ARHGAP9 ARHGEF10 ARID5A ARID5B ARRDC2 ASB2 ASIC3 ASPA ASPHD2 ATG5 ATOSB ATP1A3 ATP2A3 ATP4A ATP6V0A4 ATP6V1B1 ATP8A1 ATP8B3 B4GALNT1 BAG2 BAG3 BAHD1 BATF3 BEND3 BEND4 BEND6 BFSP2 BIN2 BLK BLOC1S3 BNC1 BNC2 BST1 BTBD18 BTLA BUD23 C10orf67 C15orf61 C16orf54 C17orf67 C5orf58 C9orf43 CA13 CABP7 CABYR CACNA1B CACNB3 CALHM6 CAMK4 CAMP CATSPERG CATSPERT CBFA2T2 CC2D2B CCDC110 CCDC112 CCDC117 CCDC144A CCDC171 CCDC62 CCDC69 CCL19 CCL21 CCL24 CCL5 CCPG1 CCR2 CCR5 CD19 CD2 CD226 CD247 CD27 CD300LF CD37 CD38 CD3D CD3E CD40LG CD47 CD48 CD5 CD52 CD53 CD6 CD69 CD72 CD79A CD83 CD8A CD96 CDC42EP4 CDC42SE2 CDK2AP1 CDX1 CELA1 CEP152 CEP85L CFAP251 CFAP58 CFAP96 CHI3L2 CHODL CHRNA3 CHRNA5 CHRNB4 CHST2 CKMT1A CKMT1B CLEC12A CLEC9A CNGA1 CNR2 CNTNAP3 COL17A1 COL6A6 CORO1A COX6B2 COX8C CPEB1 CPEB3 CPNE9 CPXM2 CR2 CRHR1 CRTAM CSMD1 CST7 CTLA4 CTSW CXCL9 CXCR3 CXCR5 CXCR6 CYP2F1 CYP2S1 CYP4F22 CYTIP DAPP1 DAZL DCAF12L1 DCAF4L1 DCAF4L2 DCANP1 DDIT4L DDX3Y DDX4 DDX43 DENND2D DENND3 DENND4A DGKD DGKH DKKL1 DLK2 DMRT1 DNAH10 DNAH8 DNAJA4 DNAJC25 DNAJC5B DNASE1L3 DND1 DOC2A DOCK11 DOK3 DPEP2 DPF1 DPPA5 DTHD1 EEIG2 EFEMP1 EGR2 EID3 ELAVL2 ELL ELOVL3 ELOVL4 EMB EML6 EPHA10 ERICH5 ESR2 ESX1 ETV7 EVI2B EXD1 FAIM2 FAM124B FAM162B FAM222B FAM43B FAM53A FASLG FBLN5 FBXL16 FBXO15 FBXO32 FBXO36 FBXO43 FCER2 FCHO1 FCMR FCRL1 FCRL2 FCRL3 FCRL6 FCRLA FDFT1 FGD3 FGD4 FGL2 FILIP1 FKBP11 FKBP6 FMN1 FMO2 FMO3 FOXE3 FOXR1 FRAT1 FRMD5 FRMD6 FRMPD1 FTHL17 FUCA1 FYB1 GAB3 GABRQ GALNT6 GARIN1A GARIN1B GBA3 GBP2 GBP5 GCA GCAT GCOM1 GDPD4 GFI1 GFOD1 GIMAP2 GIMAP7 GIP GJA10 GJA3 GK GKAP1 GMPR GNA14 GNAL GNAO1 GPAT4 GPNMB GPR12 GPR153 GPR171 GPR174 GPR18 GPR45 GPR68 GPR82 GRIN3A GRM2 GTSF1 GTSF1L GYS2 GZMA GZMB GZMH GZMK GZMM H1-2 H2AC16 H2AC6 H2BC11 H2BC12 H2BC18 H3C4 H4C8 HCAR2 HCAR3 HCN2 HCN4 HCST HDAC9 HDGFL1 HECA HENMT1 HERC5 HES2 HLA-DOB HLA-F HLA-G HLF HOMER2 HORMAD1 HRK HS3ST4 HSF5 HTR6 HUS1 HYKK ICOS IFI16 IFI27 IFIH1 IFNG IFT172 IKZF1 IKZF3 IL10RA IL12B IL12RB1 IL16 IL18RAP IL19 IL21R IL2RB IL33 IL6R INA INSIG1 INTS8 IPCEF1 IQCF1 IQUB IRF4 IRX4 IRX6 ITGA2B ITGAD ITGAL ITGAX ITGB7 ITK JAG2 JCHAIN KANK3 KASH5 KCNA2 KCNA3 KCNJ12 KCNK13 KCNK6 KCNS1 KDM7A KHDC1L KHDC3L KIAA0513 KIF17 KIF25 KIF5A KIR2DL4 KLF4 KLF9 KLHDC7B KLHL10 KLHL18 KLHL35 KLK13 KLK2 KLK5 KLK8 KLRB1 KLRG2 KLRK1 KMT2C KRT36 KSR2 L3MBTL2 LACTB LANCL2 LARP1B LAX1 LDHC LDLRAP1 LHX6 LILRB1 LIM2 LMBR1L LMO2 LOC728743 LPIN1 LPO LSP1 LTA LURAP1 LUZP4 LY75 LY9 LYSMD2 LYST LZTS1 M1AP MAG MAGEB1 MAGEB2 MAGEC3 MAN1C1 MAP1A MAP3K5 MAP4K1 MAPK11 MAST2 MBOAT1 MBP MCMDC2 MCOLN2 MEI1 MEIOB MFSD2A MGAM MGAT5B MICB MINDY2 MKRN1 MLNR MLXIP MMP24 MMP25 MNMIP1 MOB1B MPEG1 MPO MPP3 MROH8 MS4A1 MSC MTCL1 MTFR1 MTMR3 MTMR9 MTUS2 MUC21 MVP MX1 MYB MYBL1 MYH15 MYO16 MYO1G MYO5A NAA11 NABP1 NACAD NALCN NANOG NANOS3 NBAS NCAN NCKAP1L NCR3 NDUFAB1 NEFH NEIL2 NEK5 NETO2 NEURL1 NFE2 NFKB2 NGEF NIBAN3 NKG7 NKX6-3 NLRC3 NLRC5 NLRP14 NLRP6 NLRP9 NPAS1 NPBWR1 NPTX2 NR4A3 NRG3 NRIP3 NRXN2 NSG1 NSMAF NTRK3 NUDT11 NUTM1 NUTM2F OAS1 OAZ3 OOEP OPRK1 OR2B6 OR7E24 OSBPL3 OSMR OTOA OTUD4 OTUD6A OTUD7A OXT P2RX2 P2RX5 P2RY10 PADI2 PAGE2B PALM3 PARP12 PARP15 PARP8 PATL2 PAX4 PAX5 PBX4 PCED1B PCLO PCSK1N PCYOX1L PDCD1 PDCL2 PDE4A PDP1 PDPN PGR PHF7 PHLDA3 PHTF2 PIAS3 PIK3CD PIK3CG PIK3IP1 PIM2 PIP4K2A PIWIL1 PIWIL2 PIWIL4 PKD1L2 PLA2G2D PLA2G4F PLA2G5 PLAC8 PLBD1 PLCD4 PLD4 PLD6 PLEKHA2 PLEKHG4 PLK5 PLP1 PLPPR2 PNKD PNLDC1 PNMT POLR3G POPDC3 POU2F2 POU5F1 POU5F1B POU6F1 PPARD PPARGC1B PPM1E PPP1R14C PPP1R16B PPP1R3B PPP2R5B PPP3CC PPP4R4 PRAME PRDM13 PRELP PRF1 PRKACG PRKCB PRKCG PRR19 PRR23A PRSS12 PRSS21 PRSS41 PRSS53 PRUNE2 PSORS1C1 PSORS1C2 PTCRA PTPN12 PTPN22 PTPN3 PTPN7 PTPRC PTPRCAP PXDNL PYCARD PYGB PYHIN1 PYY RAB20 RAB29 RAB36 RAB3GAP1 RAB6B RAB6C RABAC1 RAD51AP2 RAPH1 RASAL3 RASD1 RASGEF1A RASGRP2 RASGRP4 RASL10A RASSF5 RB1CC1 RBBP9 RBM46 RBMXL2 RBPJ RBPMS REC114 REDIC1 REM1 RET RFPL1 RGS10 RGS20 RHEBL1 RHEX RIMS4 RMND1 RNASE10 RNASET2 RNF113B RNF17 RNF39 RORC RP1 RPGRIP1 RPL10L RPL3L RPP25 RPRM RPS6KA5 RRAD RRP12 RSPH10B2 RTBDN RTP3 RUBCN RUNDC3B RUNX3 RYR1 RYR2 S1PR4 SACS SAMHD1 SASH3 SCIMP SCML4 SCN3A SCPEP1 SDR16C5 SEC63 SELL SELP SEMA4A SFR1 SGK3 SH2B2 SH2D1A SH2D5 SH3BP1 SH3GL2 SHD SHE SHFL SIAH1 SIAH3 SIDT1 SIGLEC8 SIRPB1 SIRPG SIT1 SIX4 SKAP2 SLAMF1 SLAMF6 SLAMF7 SLC12A3 SLC12A6 SLC16A10 SLC17A7 SLC23A2 SLC24A4 SLC25A12 SLC25A16 SLC25A35 SLC26A3 SLC28A3 SLC35G3 SLC43A1 SLC4A11 SLC4A8 SLC5A7 SLC66A3 SLC6A11 SLC7A4 SLCO4C1 SLFN12L SMARCA2 SMIM29 SNAPC1 SNCB SNORC SNPH SNX16 SNX20 SNX31 SOCS4 SOWAHD SOX15 SOX30 SPATA22 SPATA31D1 SPATA31E1 SPDYC SPEN SPESP1 SPIC SPINK2 SPMIP9 SPN SPOCK2 SPTBN4 SPZ1 SRGAP1 SRM SSX2 ST6GALNAC1 ST8SIA5 ST8SIA6 STAC2 STAC3 STARD8 STEAP4 STOM STX11 SUGCT SULT4A1 SUN3 SUSD2 SWSAP1 SYBU SYCP2L SYCP3 SYN2 SYN3 SYNGR3 SYT14 SYT2 SYT3 SYTL3 SYTL4 TAF4B TAP2 TARP TBC1D10C TBC1D14 TBPL2 TBX21 TBXT TC2N TCAP TCERG1L TCL1A TCL1B TCP11 TDRD1 TDRD10 TDRD12 TDRD6 TDRKH TENM1 TENT5B TENT5C TERB1 TESPA1 TEX11 TEX14 TEX2 TFAP2C TFCP2L1 TFDP3 THEMIS TIGIT TINCR TLL2 TMC1 TMC8 TMCC2 TMEM131L TMEM145 TMX4 TNFRSF25 TNK2 TNNI3K TOX TOX2 TPTE2 TRAF3IP3 TRAM2 TRANK1 TRAT1 TRIM22 TRIM58 TRIM6 TRPC5 TRPM6 TSACC TSBP1 TSHR TSKS TSPY2 TSPYL6 TTC24 TUBA3D UACA UBASH3A UBR1 UBXN8 UNC45B USP6 UTF1 UTS2B VAV1 VCPIP1 VCY VENTX WAS WDR47 WDR62 WDR87 WIPF3 WRN XKR9 ZAN ZBP1 ZBTB18 ZBTB21 ZBTB32 ZCCHC2 ZCWPW1 ZFP3 ZHX3 ZNF10 ZNF208 ZNF273 ZNF296 ZNF335 ZNF438 ZNF451 ZNF483 ZNF486 ZNF490 ZNF492 ZNF534 ZNF560 ZNF566 ZNF571 ZNF575 ZNF578 ZNF654 ZNF676 ZNF705A ZNF716 ZNF766 ZNF770 ZNF831 ZNF875 ZNF99
